Gene lists read by software from the paper's tables and supplementary files (Rummagene). Names were converted to human gene symbols, whatever the organism studied; row order is not kept.

Genes (20): VPS13D, OSBP2, ALK, CACNA2D2, DNAH3, SDK2, ASTN2, PTK7, TENM2, KALRN, RPH3A, TLN1, USP54, FCGBP, CACNA1A, DNAH2, DCHS1, DNHD1, KIFC3, HOOK2
Column: 13402_2025_1109_MOESM2_ESM.xlsx-Table_S2-Custom_panels

Genes (53): ERCC6L2, SORCS3, ANKHD1, CACNA1A, DDR1, MEGF11, SLIT3, ALK, NISCH, ANKS1A, IFT140, SHANK2, NRXN2, NAV2, RGS6, CROCC, PTK7, FBN1, TLN1, PAPPA, RPTOR, OTOG, ALMS1, DNAH1, DCHS1, CACNA2D2, CLPB, FCGBP, SDK2, KALRN, FAM193A, TENM2, TRRAP, DNAH11, ASTN2, RPH3A, ITPR3, TMCC2, KIFC3, MED13, SMG6, DNHD1, DNAH3, DNAH2, HOOK2, VPS13D, KDM2A, OSBP2, SDK1, IQGAP3, AFF3, USP54, INTS3
Column: 13402_2025_1109_MOESM2_ESM.xlsx-Table_S2-Unnamed_1

Genes (48): SMAD4, STK11, CYSLTR2, TERT, SF3B1, NTRK1, RET, PLCB4, IDH1, BRAF, POLD1, CTNNB1, H3-3A, HRAS, ARAF, PIK3CA, NRAS, EGFR, DDR2, FBXW7, KEAP1, GNAQ, IDH2, MAP2K1, ALK, MET, KIT, PDGFRA, AKT1, PTPN11, FGFR2, H3C2, GNAS, FGFR3, KRAS, GNA11, TP53, CDKN2A, ERBB2, RAF1, ERBB4, PTEN, TSHR, POLE, SRSF2, EIF1AX, RAC1, FGFR1
Column: 13402_2025_1109_MOESM2_ESM.xlsx-Table_S2-Commercial_panels

Genes (50): ROS1, FGFR2, BRAF, NTRK3, ESR1, ERBB3, GNAQ, HRAS, PTEN, IDH1, SMO, CD274, AKT1, IDH2, FGFR3, FGFR1, NTRK2, RAF1, CDKN2A, NRAS, MET, AKT3, KIT, CDK4, ARAF, EGFR, ALK, MAP2K1, PIK3CA, RSPO3, NTRK1, CHEK2, FGFR4, CTNNB1, RSPO2, PDGFRA, AR, GNA11, KRAS, NRG1, FLT3, ERBB4, MAP2K2, MTOR, NUTM1, RET, ERBB2, TP53, GNAS, AKT2
Column: 13402_2025_1109_MOESM2_ESM.xlsx-Table_S2-Unnamed_3

Paper: PMC12698839
